Paper: PMC9932672
Source: Rummagene, which extracts columns of genes from supplementary tables. Genes are given as human symbols even where the study used another organism, and not in the table's order.

Column: mmc1.docx-1-Table_S2_List_of_primer_sequences_for_quantitative_polymerase_chain_reaction
Caption: Multimedia component 1
Genes (11): TST, CCL2, CARS1, SUOX, SQOR, IL6, CBS, CARS2, BCL2, ETHE1, CXCL1
